Gene lists read by software from the paper's tables and supplementary files (Rummagene). Names were converted to human gene symbols, whatever the organism studied; row order is not kept.

Genes (6): CRY2, ELF4, PRR5, PRR7, PRR9, TRNT1
Column: pcbi.1006674.s015.xlsx-Sheet1-Gene
Caption: result, CCA1 (61%), PRR7 (60%), TOC1 (57%) exhibit the highest connectivity drop (Fig 4B; **S5 Table**)  Connectivity loss corresponding to each gene, for untreated and NAM-treated networks.Values are displayed for a fitness threshold of 46%.(XLSX)  Click here for additional data file

Paper: PMC6377142
